Paper: PMC8497379
Source: Rummagene, which extracts columns of genes from supplementary tables. Genes are given as human symbols even where the study used another organism, and not in the table's order.

Column: EHF2-8-3512-s001.docx-0-Abbreviation
Caption: respective Olink® multiplex panels of the studied proteins are described in Supporting Information, Table **S1**  Table S1. Protein names and respective Olink® panel sorted in alphabetical order. Table S2. Characteristics of the Study Population for cases and controls. Table S3. Biological sex differences in protein biomarkers. Table S4. Biomarkers that are significantly associated with incident HF in pooled data. Table S5. Association of biomarkers with incident heart failure: men versus women in pooled data, phase 1a and 1b  Click here for additional data file
Genes (214): SELP, CCL15, SLAMF7, HBEGF, NOTCH3, SPON1, CXCL11, FGF23, MMP12, PRSS8, CXCL10, TIMP4, BMP6, FABP4, AXIN1, CD40LG, CCL24, ANPEP, ITGB2, IDUA, IGFBP7, PI3, CSTB, FABP2, SERPINA12, IL17D, ACE2, MB, SOD2, CD40, IL15RA, ADM, CTSL, CCL3, CASP3, SLAMF1, XCL1, TNFRSF1B, DECR1, TREML2, CCL7, CD274, SRC, HAVCR1, TNFRSF10A, FGF21, HSPG2, ICAM2, PLAT, TFPI, TFF3, MEPE, OLR1, CCL22, SORT1, TNFRSF10C, MMP7, COL1A1, CTSZ, AZU1, CXCL1, SPON2, MMP1, DLK1, TGM2, THPO, GDF2, CD93, CNTN1, LGALS3, IL27, REN, CD244, IL10, LIFR, CASP8, DNER, LEP, IL20RA, TNFSF12, CCL23, CA5A, CEACAM8, CX3CL1, CCL16, CCL11, BDNF, RETN, CD163, AMBP, IL16, TNFSF14, CSF1, SULT1A1, CXCL8, PAPPA, PRTN3, PCSK9, TNFRSF10B, EPHB4, GLO1, SIRPA, CPB1, LPL, SIRT2, MMP2, CPA1, IL18BP, IL17RA, VWF, ADAMTS13, CXCL16, CD6, SPP1, NPPB, CD84, IGFBP2, LTA, TNFSF10, CCL4, F11R, CXCL9, TNFRSF14, PRELP, PTX3, FAS, ITGB1BP2, TNFSF11, ADA, PDCD1LG2, PGF, AXL, SELPLG, TNF, CTSD, IL7, CCL17, TEK, DKK1, IL10RB, LTBR, HGF, SELE, THBS2, MMP10, CCL25, IL10RA, GRN, FGF5, IGFBP1, S100A12, PLAUR, CXCL6, IKBKG, EGFR, CCL28, LGALS4, KITLG, CCL20, TNFSF13B, VSIG2, HAO1, CCL19, FGF19, STK4, EPCAM, IL12B, TRAP, OSM, VEGFA, IL18, FLT3LG, CHIT1, ALCAM, RARRES2, CDCP1, PARP1, CTRC, IL36R, TNFRSF11A, MERTK, CDH5, MPO, PRSS27, CXCL5, TNFRSF13B, DCN, MARCO, PECAM1, GDF15, CD5, CHI3L1, MMP3, IL17C, IL6, PON3, IL13, CD4, IL17A, TF, VEGFD, KLK6, IL4R, IL2RA, TNFRSF9, AGRP, IL6R, MMP9, PGLYRP1, TNFRSF1A, CST5, PIGR, SCGB3A2, IL18R1

Column: EHF2-8-3512-s001.docx-2-Biomarker
Genes (81): VEGFD, PLAUR, VEGFA, IL18R1, IL16, XCL1, SORT1, FGF21, CD6, CD244, TNFRSF14, SPON1, TNFRSF13B, CCL15, LPL, ALCAM, HSPG2, IL36R, LGALS3, TNFRSF9, TNFRSF11A, FABP4, PAPPA, IL12B, EPHB4, IL10RB, REN, IL17D, TGM2, MMP3, CNTN1, EPCAM, IGFBP1, IL2RA, CXCL9, ADM, TNFSF13B, CSF1, CD93, CPA1, DLK1, CD163, LEP, LGALS4, VSIG2, FGF23, FAS, AMBP, TNFRSF1B, GRN, COL1A1, CD5, FGF5, PCSK9, PDCD1LG2, LTA, TIMP4, AXL, TREML2, RARRES2, CSTB, TNFRSF10A, TFF3, CTRC, GDF2, SIRPA, RETN, CCL20, CD4, CXCL16, PRELP, TNFRSF10B, IL18BP, ITGB2, CX3CL1, CPB1, SCGB3A2, TNFRSF1A, CD40, MARCO, LTBR

Column: EHF2-8-3512-s001.docx-3-Biomarker
Genes (80): S100A12, CHI3L1, LGALS4, EGFR, TNFRSF1B, IL16, TFF3, CCL23, HAVCR1, AGRP, IL17D, VWF, SLAMF7, IL6, DNER, MERTK, TNFRSF1A, ACE2, OLR1, TNFRSF10A, CD40, IL27, SPP1, PRELP, MMP7, TGM2, CD93, IL2RA, NPPB, CSTB, PAPPA, CCL7, VEGFD, IL18, THBS2, SORT1, PGF, TNFSF12, IL4R, SPON1, XCL1, TNFRSF11A, VEGFA, PTX3, CCL16, PLAUR, PRSS8, TNFRSF13B, GDF15, CXCL11, CD4, TNFSF11, FGF23, VSIG2, TNFRSF10B, FABP4, FABP2, PDCD1LG2, IGFBP1, IGFBP7, MMP12, PON3, CCL15, SOD2, IL6R, HGF, IGFBP2, ADM, IL15RA, HSPG2, SPON2, CXCL9, PGLYRP1, TNFRSF14, RETN, RARRES2, CEACAM8, TNFRSF9, CASP8, MMP2
